Source: Rummagene, which extracts columns of genes from supplementary tables. Genes are given as human symbols even where the study used another organism, and not in the table's order.

Genes (43): STC2, CDS2, RMDN1, CUL2, ZNF493, IL15, RGS5, AKR1C1, UGGT1, MTMR11, HACD2, MICU2, CCNT2, YME1L1, SEC23A, ZNF654, CORO1C, NAV3, CEP170, CGGBP1, LNPK, GCLM, DCUN1D1, SLC44A1, UBE2Q2, ATG4C, NANOS1, SLC7A4, ORMDL1, PCMTD1, ARHGAP21, PABIR3, WBP4, TUBA4A, CRNKL1, ZNF468, ALG1, PAPOLG, SEC24A, PPP1CB, ITGA6, TRIM38, ADGRA3
Column: cddis2013211x6.pdf-68-THC2521188
Caption: Click here for additional data file

Genes (42): SLC25A36, MIER1, ACSL3, PDCD10, SATB2, ITM2B, ARPP19, C10orf95, RACK1, NSMF, TMEM106B, SNX10, WDR31, DDX21, FAM162A, THAP1, DUSP10, MAP1LC3B, ZNF559, TBC1D1, LRBA, SSH3, DYSF, UBE2B, UBE2A, ZNF507, CEP170, NIT2, CLASP2, LCLAT1, ICAM5, GPR180, UBE2J2, SSB, PYM1, REEP6, BCAP29, RNF115, PRDX2, HP1BP3, TOB2, ETFA
Column: cddis2013211x6.pdf-69-A_32_P214860
Caption: Click here for additional data file

Genes (46): HSPA8, ZNF74, SRP14, ATP6V1D, RTL8A, ATP6V1F, SETD6, NEDD8, SMIM8, RPL31, UBAP2L, ZDHHC12, ATP6V0C, OGG1, TAL1, C1QTNF3, LANCL2, NAA30, IFT57, ZNF302, MPLKIP, RTN4, ZNF614, MCM3, BMS1, CLK2, SS18, SLC25A25, IRS1, ARHGAP33, HSD17B1, SURF1, LRP1, CCNE1, ARMC1, TMSB10, PGAM1, AMT, BTG3, SMYD5, NOB1, ZYX, NCKAP5, CHST7, PDE6D, EEFSEC
Column: cddis2013211x6.pdf-70-TCP11L1
Caption: Click here for additional data file

Genes (36): MTA1, HTRA3, HSPB6, BLMH, MELK, PPIL2, TNS2, SREBF2, DAXX, L3MBTL2, COL15A1, PPP2R5C, TRIB3, PHF10, FAF2, KDM2A, ANKFY1, NT5E, PITPNB, SMAP2, ZNF385D, TRIOBP, GTPBP1, TSEN54, PRKCSH, CCNL2, NCAPH2, HROB, PLCB3, ARHGEF10, SIGIRR, ZBTB17, BRD4, GOLGA8A, AKT1S1, POLD3
Column: cddis2013211x6.pdf-71-OSMR
Caption: Click here for additional data file

Genes (40): RFT1, TCF7, SERTAD2, ING5, SLC5A6, GTPBP2, INSIG1, BMAL2, ILF3, FGFR2, ABHD11, RBM10, GMPR, FANCI, IKBKE, EGFL8, CTSL, SUMF2, MCM2, CYBC1, ZNF672, HTRA3, TRIO, PSD4, RBMX, NRGN, NAB2, IRX3, KHNYN, PLOD3, GFRA1, CNDP2, ZNF202, MID1IP1, SON, HPX, HNRNPA1, LGALS9, IRF7, NAV2
Column: cddis2013211x6.pdf-72-LOC440350
Caption: Click here for additional data file

Genes (50): RHBDL2, DVL3, DMKN, OR1N2, TLE3, PTGER2, H3-3B, BANF1, DPYSL3, MAZ, TXN2, KRT8, LIG3, PRDM8, FAM120A, MCRS1, BRD1, ADAR, FBXW9, UNK, AARS2, SLC39A14, CLCF1, H3C11, BAALC, CIC, STOML2, ALKBH2, TNC, C21orf58, MAST2, LENG1, NFX1, TNXB, DEPDC1, KRTAP5-8, LARGE1, FAM107A, MKS1, LRRC75A, NCKAP5, INTS4, FOXE3, SERPINB6, PIEZO2, SMAD1, TTC21A, METTL1, BBC3, MCM3AP
Column: cddis2013211x6.pdf-73-ZNF409
Caption: Click here for additional data file

Genes (45): HBP1, UBE2E3, FARP1, SIKE1, TRANK1, ZNF668, ZMYM1, IKZF2, UBTD2, EIF3D, THAP2, NUAK1, CENPN, SLC44A3, USP16, ARL5A, METTL15, RABL6, VPS16, NHLRC2, RPS9, AMD1, CEPT1, USP8, SLC18B1, MAT2A, ZNF440, PCMTD1, BCCIP, STK24, MAZ, PIH1D1, YTHDC1, UBXN4, PSG1, H2AZ1, ZNF516, MAP2K2, TARBP2, HACL1, SNRPA, SPAST, ZC3H3, HAUS6, MAGIX
Column: cddis2013211x6.pdf-74-LOC90379
Caption: Click here for additional data file

Genes (36): DDR1, MTPN, ZNF219, PLPPR4, NAT1, VMA22, LCOR, SMC3, BBS12, ESF1, PLS3, ZNF322, PRUNE1, NPDC1, ZNF714, MYCBP2, ANKRD10, RASL10B, ABHD18, CEBPZ, TNS3, GSTT1, EXOC8, WAC, EXOC1, UPF3A, SLC44A1, VTI1A, MAP3K7, TCEAL3, TPR, PHF20L1, ZMYM1, MIER3, RUFY2, CSDE1
Column: cddis2013211x6.pdf-75-tcag7_23
Caption: Click here for additional data file

Genes (40): TFPI2, TAPT1, SLC35A5, RWDD3, HDAC7, RGPD1, JMY, ZFR, ERBIN, NEDD4, ST3GAL6, PIGP, ZNF24, STK3, F8, DDX28, TGDS, ITGA9, PRKG1, RNMT, MYCBP2, CTBS, FUNDC1, RASSF8, KISS1, PPP1R2, REEP5, SEH1L, CPT1B, RAI14, PIP4K2B, DHTKD1, BCLAF1, BKGD, PRP4K, MEIS3, MRPL11, CYP2E1, MAPK6, FAM171A1
Column: cddis2013211x6.pdf-76-BNIP3
Caption: Click here for additional data file

Genes (46): SH3D19, ARL6IP4, TTBK2, SCN9A, TMEM181, FAR1, RASSF4, TBL1XR1, TOPORS, MTREX, PPME1, NHP2, FBXO6, AKT3, ZYG11B, MTA3, ARF4, NHLRC2, CANT1, SERBP1, KHDC1, YWHAZ, CYSTM1, ARHGAP18, MISO1, ZNF557, ZBTB4, GTF2E1, CDK7, REPS2, DPM1, USP14, PHF20, AKR1C1, DSEL, GOLGA5, UBE2W, ZC3H15, ECHS1, CPSF2, MIGA1, CLIC4, ABHD12, ACADS, H2AC14, RSU1
Column: cddis2013211x6.pdf-77-PPP4R2
Caption: Click here for additional data file

Genes (37): TBC1D23, PDE4A, SENP8, TMEM106C, HARBI1, KMT5B, SASH1, HSD11B1L, PNPLA7, DAG1, HSPA4, MRPL38, ETFB, IL18BP, CYCS, USPL1, NSUN4, IMPA1, ZFAND1, ITSN1, MAP2K3, CHMP4A, MSRB2, TMEM50B, CCNL2, DMTF1, OCIAD1, CBR1, TMEM50A, PSMC6, PUM2, EEF1D, GOLGA7, CFAP97, NOP56, PTRH2, TTC19
Column: cddis2013211x6.pdf-78-FBXL17
Caption: Click here for additional data file

Genes (40): CMAS, ZFR, APOBEC3G, SEC63, LMNB2, IARS2, SETBP1, BIN3, SESN2, RRP1, NAAA, HNRNPUL2, MRC2, RUVBL2, PROSER1, ASB1, EIF1AX, GTPBP2, EVC2, SFRP2, MASP1, RACGAP1, MOB4, RNF187, PI4KA, DTYMK, PTGES2, SLC35D1, PPP1R21, ING5, PRELP, AURKA, DDIT4, TRIP12, PPDPF, BHLHE40, BTN2A1, DCAF8, HIRIP3, PPP6R2
Column: cddis2013211x6.pdf-79-BC022928
Caption: Click here for additional data file

Genes (43): IDH3B, SLC1A5, CXXC1, CXXC5, GFOD1, MTHFD1L, BTD, ATF4, ARHGEF1, XPNPEP2, WARS1, TBC1D22A, TRIM28, MRPL38, ADD1, EVL, CNOT3, PTPN23, SLC3A2, ENG, ALG10, HROB, KLF2, NFKBIL1, OLFML3, FTSJ3, SNAPC4, FFAR4, CCDC86, MEPCE, CNNM3, EWSR1, RFC4, HNRNPCL1, USP21, ADAMTSL1, PRKAR2A, COL3A1, THAP7, SNRNP35, BRPF1, CEBPA, NCAPG
Column: cddis2013211x6.pdf-80-THC2685727
Caption: Click here for additional data file

Genes (40): PRELID2, C22orf15, THAP11, TLNRD1, SFN, TOMM40, DCN, MLKL, CAPRIN2, FASN, FAH, MUTYH, EIF2B5, EP400, C1R, ANKRD11, LUC7L, ARHGAP32, EDARADD, TOP2A, STX4, BCL7A, SLC7A1, HSD3B7, APOBEC3F, BRD4, ZNF787, COL15A1, CCNL2, TRANK1, DNALI1, NUP160, ADAMTSL4, CBS, CSK, MOB3C, USP19, SORBS2, SAMD1, EWSR1
Column: cddis2013211x6.pdf-81-LDLR
Caption: Click here for additional data file

Genes (43): MLPH, SERTAD1, PSEN1, FOXK2, EMP1, SPRYD3, R3HCC1, UBE2J2, CENPP, GANAB, MIDEAS, SH3TC1, LRR1, PTGES, ADGRL2, CABIN1, CAPN15, MMP2, HECTD3, FLCN, HDAC7, ITFG2, EIF5A, MTMR14, ZNF3, CNTROB, SORBS2, NDE1, CANT1, CHMP4A, CXXC5, TPK1, GALE, AURKC, PHC2, LXN, LIF, GAREM1, CEBPA, HES1, ZNF212, GUCD1, MRTFA
Column: cddis2013211x6.pdf-82-ENST00000326261
Caption: Click here for additional data file

Genes (40): HAND2, RDM1, ARHGEF10, SEMA4B, TAPBP, CDH4, FOXK2, VPS29, PHB2, HEATR6, PEAR1, SH2B3, GTF3C2, SF3B3, RHOJ, SMARCE1, FAM120A, IL11, ATP8A2, ABCA9, NUBP1, TMEM39B, HPS4, MOB3A, SUN1, HMGN2, NAT10, ACOX3, BCL7C, PINX1, MRPL12, DVL2, LMNB1, RFLNA, ADAMTSL1, RPL3, KLHDC7B, OMP, POLA1, UGGT1
Column: cddis2013211x6.pdf-83-SLC35A4
Caption: Click here for additional data file

Genes (39): SMC6, CENPT, SERAC1, NDC1, SRD5A1, STX7, EDC3, HADHA, APLF, TNFRSF1B, SPATA25, ORC2, WWP1, WIPF1, PDCD2, IFRD1, ICAM4, METTL1, SLC44A1, RCBTB1, PPHLN1, ZFAND5, LBH, EXOC5, OGDH, MPDZ, CDKN2AIP, WDR59, FAM3C, RPS13, GPR137B, FBXL7, ZNF235, TRAPPC12, ACBD3, CDKN2D, HNRNPLL, KLHL8, LMTK2
Column: cddis2013211x6.pdf-84-LOC391130
Caption: Click here for additional data file

Genes (40): BPGM, RSF1, NIN, MDGA1, IKZF5, VPS13A, TNFRSF10D, DUSP19, LMO7, NLN, SFTPD, PCDHA1, HMGN2, RASSF8, VAMP4, OXR1, HS2ST1, CEP295, CRYBG3, TENT2, PLA2G4A, KPNA5, FAABTP, PLPP1, PROSER1, LRRC40, GNB5, ITIH5, SANBR, SKIC3, TDP2, MRPS30, TRMT10C, ATE1, SYTL3, WAPL, ARB2A, ATP11B, SLC35F5, GSTM5
Column: cddis2013211x6.pdf-85-ARHGEF9
Caption: Click here for additional data file

Genes (39): ZBTB1, MIB1, VPS4B, TMEM98, KIF3B, ROR1, MYO1B, PRRX1, ERCC8, BAG4, TTC3, SPAG7, GRAMD1C, HIF1A, LEO1, SLC35B3, RPS5, HIC2, PJVK, DNAJC2, MT-ND1, CEP85L, PHAX, RNASET2, RASGRP2, LHFPL6, BRMS1L, PLEKHA3, PPID, RPS6KB1, SEMA4G, AIDA, KLHL5, ZNF485, FCMR, INTU, AHCTF1, PIK3CA, CACNG3
Column: cddis2013211x6.pdf-86-EIF4E
Caption: Click here for additional data file

Genes (38): RPL18A, GALT, FNDC3B, PNRC2, ZNF493, FAM110D, SNX16, CLIC2, TMEM42, MPLKIP, CHCHD7, OXTR, CEP104, PFKFB3, EMC3, RASSF7, TCFL5, NUCKS1, ANKRD26, NMB, MED23, H2AZ1, B3GALT4, RIC1, SLC27A1, CYCS, TICAM1, ASPHD1, FAIM, KPNA4, BTBD10, TALDO1, ARPP19, MAP9, BORCS7, PCGF5, GCA, HSF2
Column: cddis2013211x6.pdf-87-POT1
Caption: Click here for additional data file

Genes (38): HSPA13, DHX32, RPL36, LIN7C, RAB1A, PRNP, DDX54, ZNF419, PML, YBX3, TBC1D17, LRRC37A3, PRKD1, ZMYM4, INPP5A, NDUFA5, CRADD, PPOX, RPL10A, FBXO9, SLC35A1, COMMD6, SGK3, DNAAF9, MTDH, NDST2, RAB6A, MRPS18B, SPTY2D1, FTH1, RPL10, REPS2, MGP, EIF2S2, ZNF224, HIBADH, HSD17B4, HOMEZ
Column: cddis2013211x6.pdf-88-AF085846
Caption: Click here for additional data file

Genes (41): DYNC1I2, UNC13D, ZNF564, PTPN4, EMC3, EIF2S1, ETF1, AK8, ST8SIA3, FTL, ATG5, ZNF614, CAMK2G, PSMC6, THEM6, PPARD, PEBP1, MED26, PPID, PRKRIP1, NOL9, ADSS2, DPM2, LAGE3, SERTAD3, VOPP1, CNNM2, ING2, ARMC8, WDR89, GTF2I, ATXN2L, IL13RA1, C11orf21, UBQLN1, BRI3BP, KRTAP4-12, ISCU, RPL9, CLOCK, CMIP
Column: cddis2013211x6.pdf-89-AF086045
Caption: Click here for additional data file

Genes (48): METTL16, ASCC3, PRKAB1, PKN1, CAPN1, DNAJC28, ZWINT, PHLPP1, RFWD3, HNRNPCL1, KAT5, INCENP, SOCS3, DUSP2, DHRS4, VRK3, TIMM44, NOB1, PLEKHG3, PPP5C, TOR3A, PAGR1, CXCL3, BMAL2, NRG1, ENO1, ZNF778, SLC35F6, ROR2, MEPCE, CLSTN1, CELF6, SNX7, RCN3, PTPN9, SRF, TP53, PILRB, CAPRIN2, FASTKD4, SAMD4B, PI4KA, SMG6, KHDC1, POLD2, LCAT, KLHDC4, SPTBN5
Column: cddis2013211x6.pdf-90-VPS45
Caption: Click here for additional data file

Genes (37): TREX1, ACVR2A, XPO5, ATG13, COL1A2, FOXD1, UBN1, PES1, ZC3H18, TNFRSF8, RAB24, ZNF655, ZNF839, TMSB4X, DHRS13, BRD2, CENPO, DDX51, AGBL5, RABGEF1, INHBE, WDR18, MAN2C1, ELOF1, SNX21, AATF, DCLRE1B, ZNF395, XPC, ARHGDIA, NUP188, PLEKHF1, NXF1, ZNF530, AMT, POM121, BBC3
Column: cddis2013211x6.pdf-91-FTSJ1
Caption: Click here for additional data file

Genes (44): MLLT6, STX4, ADAMTSL1, ARSA, SMURF1, TGFB1I1, NAPRT, CD2BP2, GMEB1, ZNF282, ATP13A1, CIZ1, TLN1, ABI3BP, UGT8, DENND2B, SMC1A, FMNL3, TMEM87A, AMDHD2, APLN, RBCK1, RECQL4, PDXK, SOBP, ARID1A, NUP98, SETD5, BMP1, USP21, VGLL4, CHERP, MYH9, ITPK1, ASPHD2, SULF2, KIF15, ZNF423, ABI3, FAM193A, TUBB, POLDIP3, DHCR24, THG1L
Column: cddis2013211x6.pdf-92-TNRC18
Caption: Click here for additional data file

Genes (40): PLXNB2, FXYD5, ING5, GREM2, ZNF414, PAXIP1, NEK3, BIN3, ARPC1A, TUBA1C, PCLAF, TRIM65, HMMR, RBFOX2, SREBF2, SPNS3, DUSP2, GOLM1, CENPU, MRGPRF, SHMT1, MYO19, KPNA2, KLF13, TFIP11, MIS18A, ACIN1, TRH, SAFB2, NEK8, DGLUCY, ADAM33, GTPBP1, CDK10, CTDSP2, NOP56, ICAM1, TRABD, SMN1, PHC2
Column: cddis2013211x6.pdf-93-CSNK1E
Caption: Click here for additional data file

Genes (39): POM121, HES1, VASN, AGAP4, IFIT3, KPTN, RPUSD4, POGZ, AKNA, STX5, DRAP1, SRSF4, GFRA1, MSI2, RPS6KA4, BDKRB2, SZT2, IRF9, RHOJ, CNOT9, BYSL, GON4L, USB1, AVL9, ITGB7, KDM4A, EGLN2, HSPBP1, RAB39B, RBMXL1, MICAL1, ASPHD2, TLCD3A, RFC3, SNTB1, RPS3A, LMO4, RANBP1, RPS13
Column: cddis2013211x6.pdf-94-AK094623
Caption: Click here for additional data file

Genes (41): RBM14, CPN1, PCDHB14, SMC5, DFFB, LGALS7, LIN7B, GIGYF1, CENPB, ZNF30, FUCA1, PTPRE, KCTD18, C6orf47, CAVIN3, PGLS, SARM1, EIF2B4, EGFR, ARID5B, PDCD2, SNRPF, PLEC, PXN, MTHFD1L, EIF4B, APIP, TPM1, SLC7A5, SUSD2, RPL10L, KDM1A, SEC23A, HTRA2, RAB6C, RAB35, USP22, GUCD1, TARS2, ATXN7L2, CDK6
Column: cddis2013211x6.pdf-95-CSPG4
Caption: Click here for additional data file

Genes (40): IFIT5, FAM3C, DAZAP1, MYOF, EXOC5, CYLD, TRIM22, SLC8A1, CELA2A, NUP62, KIAA0408, RHCG, ZDHHC20, SNAI2, B3GALT4, CLN5, FAM117A, PITPNM2, MBD6, HTATIP2, SERPINB6, H3C2, TCEAL5, HMGN2, UCHL3, RPL18, IFT80, MDGA1, SRF, MST1R, NIPBL, C15orf40, HUWE1, DISP1, RAD51D, TCEAL6, CAPRIN1, SLC35F5, TCF7L2, IL11RA
Column: cddis2013211x6.pdf-96-A_24_P921597
Caption: Click here for additional data file

Genes (43): MACF1, LARP7, RAB6B, PCNX4, PDGFA, ERGIC1, ALS2CL, EIF4E, YES1, MPZL1, TANK, ELAVL1, GALNT10, TENT4B, GTF2I, BRMS1, RNF38, EMX2, PLA2G4C, RNPEPL1, PCDHB2, ELL3, SLC30A5, KIF21A, CLEC16A, TMEM168, MPHOSPH9, TMEM245, ITPRID2, CACYBP, PRKAR1B, MT-ND2, RO60, CEP83, ZFP82, TMEM183A, LRCH3, PRKAG2, ARID5B, LEPROT, HMGN3, NLN, ZDHHC2
Column: cddis2013211x6.pdf-97-AK098597
Caption: Click here for additional data file

Genes (43): TMEM41B, RBM15B, EIF4E, QPCTL, ACADSB, ZNF580, ALPK1, FBXL5, PIGW, EMC3, HBS1L, ZNF658, ZEB2, EFTUD2, LILRB4, TMEM256, MAP9, LRRC58, HCRTR1, ARFGEF1, KIAA1191, SHISA4, HSD11B1L, PIGL, CLIC4, GK, RBBP8, TRAPPC6B, SENP2, ARHGAP12, CNTN3, DDX46, NOXO1, CSNK1G2, MACF1, HMGN2, SNX6, PEX13, H4C8, XIAP, SESN1, EIF1AX, IRAG1
Column: cddis2013211x6.pdf-98-GBGT1
Caption: Click here for additional data file

Genes (43): RPL3, PIAS2, CAST, TFPI, IRF3, YIPF6, NSMAF, CCDC91, MORF4L1, STOML1, PRM3, TRRAP, ITGAE, CALM1, CNOT1, EIF2AK3, LMLN, ALDH5A1, PRELID1, PIF1, GSTM2, GPC1, TERF1, ZNF606, EHMT1, GTF2I, VPS35, MRPL33, SLC5A12, FGF7, PWWP2B, PRH1, MFSD1, GEMIN4, FBXW11, GATAD1, ATOX1, YWHAE, ARMC6, CBFB, PANX3, DLAT, ZC3H11A
Column: cddis2013211x6.pdf-99-EFCAB2
Caption: Click here for additional data file

Genes (43): ZNF671, SPCS2, MKLN1, KCNMB1, PRG2, HAGHL, ZNF343, KCTD9, TAMM41, FAP, PAF1, PBDC1, RPL24, RALBP1, USP34, POMGNT2, USP40, UBR7, BOK, ST13, SLC35A1, MGARP, RAB21, RABGEF1, FUZ, NARS1, ALKBH2, RNF13, PPIA, TTC39C, GLUD1, PCMT1, DNAJB2, SRSF10, FAM91A1, SLC49A4, PRELID1, RSAD1, ZC3H10, MFN1, CAPRIN2, BORCS7, HAT1
Column: cddis2013211x6.pdf-100-ZNF403
Caption: Click here for additional data file

Genes (44): SMAD5, APOL4, XRCC6, DYNLL1, APH1B, POLA2, COX19, H1-8, RNF40, C9orf78, ADISSP, GALC, SLC4A1AP, SLC41A3, LTA4H, EID1, FKBP9, NDUFS5, ZNF622, UPRT, PBDC1, ERP29, EEF1D, MYLIP, CHD4, PLA2G4C, CD99, CAMKK2, SMIM3, PTHLH, ZNF706, CBR3, TPGS2, PC, PSMC6, ELL, SPINK1, FAM209A, SGCD, SNU13, POLR2D, ZNF79, TTC31, TDRD7
Column: cddis2013211x6.pdf-101-ZNF433
Caption: Click here for additional data file

Genes (41): GTF3C4, PSMD13, ATP13A2, DONSON, NUP214, ADRB3, INTS6L, GINS3, TMEM44, POSTN, WDR90, PRRC2A, CCND2, SHMT2, SPOUT1, CALML4, KAT7, DUSP18, FTSJ1, ERN1, HARS1, PPFIBP1, CNPY3, BMP1, NRDE2, CREB5, NASP, HMGA2, CYTH2, THOC5, RBMX, RMI2, CA12, RIN3, MRPS2, AATF, TCHP, DGCR8, ZBED4, CSF1R, HDAC6
Column: cddis2013211x6.pdf-102-KLHL22
Caption: Click here for additional data file

Genes (41): PRMT5, SMN1, L3MBTL2, PDGFRA, SLC47A1, GBP1, DIAPH1, RAB33A, MGME1, SMO, MAFF, PAQR6, CTSC, CAD, ZNF335, GMPPA, MSANTD2, ABHD11, ANK1, MEIS2, CBS, TRIM26, CAMKK1, DNPEP, POMT2, KANK2, TCF7L1, BMP1, PPFIBP1, ANTXR2, PGLS, CENPW, RAPGEF3, IPO4, WDR13, SPOCK1, ZNF598, TREX1, DONSON, PLCL2, GUSB
Column: cddis2013211x6.pdf-103-CCDC8
Caption: Click here for additional data file

Genes (45): RSL1D1, SNU13, SIRPA, ALG1, MX2, MAPK14, TLN1, LONP1, LGALS3BP, EIF5A, FUS, MFHAS1, APLN, FXYD6, PRRC2A, XAB2, SLC12A8, A4GALT, PAF1, SLC7A1, ANP32A, PITPNB, GTF2IRD2, EEF1G, WDR73, CDC42EP1, RCC1, MFNG, DNAJC11, CSRP1, PLXNB2, SART1, RASA3, SUGP2, CCDC80, TRIM14, GLG1, TIPE3, PCBP2, LFNG, KLHL22, CCM2, SMARCD2, XBP1, OS9
Column: cddis2013211x6.pdf-104-PCBP2
Caption: Click here for additional data file

Genes (40): JOSD1, CIP2A, WDR33, TNFRSF1A, DUS1L, KNL1, PSME1, DDX19B, E2F4, FOXK1, LENG8, ELOVL6, TRAF2, PWP2, CEP164, CSTPP1, CTSC, TMCC2, PPP1R18, ZNRF3, GEMIN4, OSMR, PCK2, YARS1, PEX10, TUBA1B, UPK3B, MTHFD1, TGFBR3, SYNJ2, PLIN3, NEK3, MAPK1IP1L, MAPK1, AARSD1, ESR1, TRMT44, SLC25A5, ARHGEF11, REX1BD
Column: cddis2013211x6.pdf-105-COL3A1
Caption: Click here for additional data file

Genes (37): DNM1, ERBB2, IFI6, TLE3, ZNF586, MEN1, CNPY3, NCBP3, NFYC, CRABP2, RPL28, ANP32E, ST3GAL1, DNAAF5, MX1, MDC1, CR2, SERBP1, CBX5, RPS2, KDM2B, RNF207, NPAS2, SPTLC3, PRKAR1A, CDK4, ANLN, COL5A1, MTMR14, LAMC1, ARC, AMPH, SH3GL1, RCCD1, NUP88, TDP1, TRAF3
Column: cddis2013211x6.pdf-106-RAB20
Caption: Click here for additional data file

Genes (38): ACAT1, SHLD2, SMC5, HNRNPLL, OPHN1, SNRPF, CIMAP3, SLC10A3, BTBD2, GCLC, TMEM158, USF3, NACC2, KIF3A, MTA2, MTPAP, IQGAP1, RPRD1A, CCDC88B, ZDHHC17, H2BC21, CHSY1, FGD6, IFRD1, SNX15, HCCS, MADCAM1, PPP6C, MOXD1, SUZ12, HNRNPL, TRAPPC8, ATP7B, PLSCR4, USP10, PRXL2A, CTDSP1, EPS15
Column: cddis2013211x6.pdf-107-LOC392206
Caption: Click here for additional data file

Genes (45): TPM1, CFHR1, RPS3A, PDS5A, PRPF38B, BPIFB2, CEP104, PCDHB2, TSNAX, MROH8, POM121, AAAS, MRPL19, FMR1, COX15, NOVA1, FUZ, STAG2, HERC4, MINDY3, ZFAND5, CWC27, SLC24A1, DDX3Y, TAOK3, FBXO15, SLC25A16, RAB22A, LIN9, STAT1, DCPH1, FBXO22, ECD, KRR1, ENTPD4, NOX1, ZNF446, ANXA4, AIRIM, VCPKMT, TUB, RPUSD3, CYP2B6, YWHAZ, IDH3A
Column: cddis2013211x6.pdf-108-OR7E91P
Caption: Click here for additional data file

Genes (49): CCDC88B, SYF2, SLC46A1, FAM204A, RNASEH2B, MDFIC, C5orf22, LMBR1, G3BP2, PREX1, CFAP65, TPM1, GXYLT1, FAM53C, ZNF708, PNISR, STEAP1, CAB39, SLC2A10, DDX21, EPM2A, CPA3, MGST1, SESN1, PRR12, MTCH2, VAMP1, RPS3A, TMEM107, H4C9, PAG1, INSIG2, ANKRA2, AKT3, RSF1, QSER1, RAB4B, NEFH, PDK3, CCDC88A, PPP2R1B, HACD3, PTK2, TRAPPC2, ACBD3, DTD2, TTC3, CNOT4, VMP1
Column: cddis2013211x6.pdf-109-TNFSF10
Caption: Click here for additional data file

Genes (47): FLVCR1, CERT1, H4C6, STBD1, CUX1, ANP32E, UTP3, TMOD3, ZNF738, IL1R2, TENT2, ZNF561, POU3F3, AIMP1, ABHD5, DPH1, ERI2, DNAJB6, TAOK3, ARL6IP1, DHFR2, NAE1, HES4, ZZZ3, PDCD6IP, IER3IP1, PALM2AKAP2, PHC3, CEP44, PRTFDC1, PIGC, IFIT5, TP53I3, TLX2, FRYL, MTHFD1L, MGST3, SLC8A1, SKIL, KRTAP1-1, ARHGAP4, MRE11, CCP110, FOXJ2, H4C14, UBE2W, TMEM38B
Column: cddis2013211x6.pdf-110-DNMT3A
Caption: Click here for additional data file

Genes (46): CXCR3, LSM12, CTNND1, SRGN, ZFY, PRPF31, MFSD11, HNRNPC, BTBD1, MICALL2, DNM1L, PTPA, SCN9A, TMEM230, CHMP1B, ZBTB8A, VAMP8, MAPK1IP1L, GDF1, MOCS2, TMEM254, STAC, BUD13, RTCA, ANGPTL6, PDGFC, WFDC2, ABITRAM, THEM4, APC2, DNAJC24, CASC3, HACD3, RPS5, DENND1B, CDC40, MRFAP1L1, CREM, NDUFS4, SIVA1, CBX1, METAP2, FBXO3, SLC4A4, HCFC2, ANKRD12
Column: cddis2013211x6.pdf-111-THC2578055
Caption: Click here for additional data file

Genes (38): CSNK2A2, YARS2, VDAC2, ZYG11B, DTD1, PTBP3, MTG1, SH2D5, ZDHHC21, CCN2, ZNF777, SCRN1, S100A13, CRCP, DUSP16, EEIG1, H3C2, ZFP62, CNOT11, WDR91, HOMER1, RIOK3, ADAM9, SNRNP25, PML, FITM2, POLR2K, ANKRD49, CCDC47, VPS4A, PPCS, YY1AP1, BTRC, BACC1, UHMK1, L2HGDH, C1D, GPR173
Column: cddis2013211x6.pdf-112-PRPF38B
Caption: Click here for additional data file

Genes (49): ZNF561, TAF6L, ZRANB1, MRPL3, EIF5, EEF1D, GPATCH1, MAPDA, CACNA2D1, MOS, NPRL3, PPP2R1B, CARMIL2, PSMC6, ORMDL1, DNM1L, HDHD2, ILF2, RBM42, WDR73, STX12, BECN1, NUP37, ATIC, SAE1, DDHD2, RPL21, UBE2N, PRLHR, RABGEF1, CATSPER2, ALS2, EEF1G, KLHL9, MROH7, C12orf43, MFN1, NPC2, FTH1, PDIK1L, SGTA, AMOTL2, NDUFB4, POU6F1, UBE2E2, LCMT2, KLHL21, LIX1L, DCTN4
Column: cddis2013211x6.pdf-113-MAPKBP1
Caption: Click here for additional data file

Genes (43): LSM1, CLK2, PILRA, ANP32D, KIF23, ACVRL1, TRERF1, TBX2, PYROXD2, RAB40A, PRPF8, INTS11, LDHA, SGTA, HOXB6, NFRKB, PRPF31, TPCN1, ENO1, DNPEP, CAVIN1, PUS1, PSMF1, ACAP1, DAB2IP, NASP, CASP1, RBM23, MRM2, PRMT1, WDR25, GPATCH2L, UBE2M, OXA1L, DAP3, PPM1G, NIPSNAP1, MIEF2, UBE2L6, PRR11, TMEM177, POU2F1, HMGB2
Column: cddis2013211x6.pdf-114-EEF1D
Caption: Click here for additional data file

Genes (43): RAB42, PGF, GAL3ST4, TXNL4B, ABL1, CSNK1G1, OLFML3, TCOF1, CDK11A, ZNF70, SETDB1, CSNK1E, APOBEC3C, MLLT6, PRB3, GPKOW, GPS2, TPCN1, STAMBP, IP6K2, SNRNP70, SF3B2, ARFGAP2, MED29, ARID1A, DMAP1, NID2, CAMKK1, ISY1, CENPW, TET2, IPO9, RBM19, LIPE, TBX1, SUPT16H, HLA-DPB1, BRF1, P2RX4, LEAP2, IFRD2, CBX1, TBC1D2
Column: cddis2013211x6.pdf-115-GBA2
Caption: Click here for additional data file

Genes (45): EHBP1, FIBP, DDX23, NOP53, KLF2, HLA-DOA, YLPM1, LTBP2, PHLDB1, CEMIP, RBMX, MAPK14, RBM19, ASNS, CAMTA2, CLTCL1, WDR1, DRAM1, DHX8, DCAF1, FAM20C, ZNF629, SOAT2, LAMA2, ENPP1, ILK, PPP1R9B, CCDC85B, TXNL4B, ARAF, ARG2, RTL10, P4HTM, TSC22D4, FKBPL, PSMB7, XRCC1, ZNF513, POLR3H, FIZ1, TRIM6, RELA, RBM23, SART3, NUMA1
Column: cddis2013211x6.pdf-116-TBX18
Caption: Click here for additional data file

Genes (43): TUBA1C, TTC7B, GUCD1, IFI30, GPC6, ZMYND19, ACVRL1, PTGIR, TUBB, WDR82, GAREM1, PKP3, COPS6, ZFYVE26, HNRNPA3, ZBED3, GMNN, DDHD1, HILPDA, HOXB4, NR2C2, FGR, DPH2, FURIN, PER1, LAMA4, LIMS3, EVC, SMG9, PIGO, CHD7, TRAF4, UBAP1, DHX38, EIF3C, MTHFR, WRAP53, CRTC3, TJAP1, GLG1, NAV2, SELENON, ANKRD11
Column: cddis2013211x6.pdf-117-CNP
Caption: Click here for additional data file

Genes (43): ZSCAN5A, EIF4H, WDR82, DDX56, PRPF4, PARP9, CCL13, FANCI, OS9, HIRA, BLVRB, MKS1, HUS1B, SECISBP2, PSMC3, MBD3, GATB, LTBP2, GPT, DDAH2, PXMP2, STK11IP, SNRPE, ZWILCH, AXIN1, GMEB2, HTR2B, RPL17, L3MBTL2, KCTD17, ZFHX4, TEKT5, SMN1, TRAP1, DNM2, PSME3, RELT, CHKA, IFI44L, ZNF653, SRGAP1, CEP55, DELE1
Column: cddis2013211x6.pdf-118-THC2762427
Caption: Click here for additional data file

Genes (39): ZIC4, KIAA0319L, MATR3, TBC1D25, SMG1, ZNF473, HUWE1, PEG10, TAF1D, POLR1G, DEPDC7, INPP5D, ZFAND5, HHIPL2, ATF3, FOXD2, U2AF1, GNB1L, SLC2A9, UBA3, ENAH, CARD9, RCC2, GAR1, CFL1, SAMM50, ETV3, AIMP2, MRPL30, LOXL4, KHDRBS1, SH3GLB2, CDV3, GLIS3, CAMK1D, UNC5B, CHTF8, HBA1, ABHD14B
Column: cddis2013211x6.pdf-119-LOC51035
Caption: Click here for additional data file

Genes (40): TMEM237, PSG11, SPRR2G, RCC2, LEPROT, NADK, PTK2, RHOC, CSPP1, TMED2, ISCA1, PEX12, NPTN, SLC19A1, MOB1A, FAM216A, TMEM97, CDADC1, PPP4R1, MPZL1, TASOR, USP6NL, NEK1, AFG2A, UTP23, RUFY2, RSRP1, DUT, NOLC1, HECTD2, TJP1, HOXA10, OSBPL11, ELOVL5, BOD1L1, ZMYND11, EEF1G, ZNF273, SEC31A, MAGEF1
Column: cddis2013211x6.pdf-120-C20orf72
Caption: Click here for additional data file

Genes (39): UBL3, CYP4V2, MTURN, TTL, STAG1, SSC4D, SUN2, LARS2, DNAJC11, DDX46, GTF2H1, TMEM59, COL8A1, IFT70A, ZNF600, MAB21L3, CCDC97, LPCAT2, MTR, PMP22, PPP4R2, PNISR, MLF2, ZNF586, RPS3A, CLEC3B, TFPT, ZNF547, RPL18, AFF1, UST, P4HA1, RAD23B, TFAM, EPM2A, PCDHA5, C2, ATXN7L1, PSG9
Column: cddis2013211x6.pdf-121-TAF3
Caption: Click here for additional data file

Genes (40): IRS2, ME1, ZNF496, DEPP1, NBEA, BLTP1, C5orf15, HMGN2, ERAL1, KPNA1, MRAS, HERC4, DIS3, COMMD10, SIPA1L1, NOL8, ARHGEF6, SSR2, SPTY2D1, MXI1, TMED2, SS18L1, CACYBP, KRIT1, ZNF267, DNAJB6, ZNF777, SYNGR1, FGF1, AHSA1, PDCL, PIN4, ZFAND5, ID3, RNF31, ERCC6, CBX8, TFDP1, CAND1, GNB4
Column: cddis2013211x6.pdf-122-THC2710211
Caption: Click here for additional data file

Genes (40): SHC3, PDZD8, FBXO9, HIPK2, GSN, HNRNPL, AQP11, RPS6KB1, ACTR6, KMT2C, PCDHGA3, NRN1, REPS1, RASA2, LPP, TBXA2R, RHOQ, KAT2B, WIPF2, H2BC21, FAAP100, SLC30A1, GAS6, ARHGEF4, ZFX, FST, TAMM41, ZNF626, TMEM64, BARX2, HAGH, UTRN, RTN3, HLTF, SLTM, ZNF680, DYNC2H1, HEATR5B, MAP4K4, GPBP1
Column: cddis2013211x6.pdf-123-TOR1AIP1
Caption: Click here for additional data file

Genes (44): GCLC, FMO4, KIAA1143, MLST8, TPD52L1, SLC38A2, SDF2, ERGIC1, SP2, MTMR6, ARV1, FAS, METTL2A, FAM120A, TMEM87B, GTF2B, PRDX3, TAB2, ZNF585B, ZNF490, SAMD8, CFL1, HSPG2, PRUNE2, CORO2A, ANKS6, ABI1, CAT, SLC39A11, FGF1, EIF2S1, SH3PXD2B, ANKH, VIRMA, GLP2R, DPYSL4, SLC16A5, ANKRA2, ARL5B, PBX3, USP34, KDSR, MXD4, SBNO1
Column: cddis2013211x6.pdf-124-APRIN
Caption: Click here for additional data file

Genes (40): PSMB10, POLE4, MORF4L2, C1orf52, WDR55, ZC3H6, HEATR3, CHTOP, POT1, SPPL2A, TIA1, TMCO1, ACAT1, SGPP1, ZNG1B, POLR1E, CTCF, IL13RA1, CNN1, PUM2, SYNPO, TSHZ3, ZHX2, SCP2, H3C7, MEGF6, RBM7, DPM3, RFESD, ARFGEF3, CYRIB, MEF2D, PSG8, AHR, CCNO, FARP1, ASCC1, TMEM107, FHIP2A, MTRF1
Column: cddis2013211x6.pdf-125-SPON2
Caption: Click here for additional data file

Genes (45): SAR1B, IFT70A, RPL13A, ATP6V0A2, TPP2, RIT1, MTFMT, G2E3, POLE4, CCL26, RABL3, CCDC88A, KIRREL1, VPS53, PUF60, RASSF7, ALG11, TNKS, SETD3, HARS1, EPN3, DHRS7B, NOLC1, EFCAB11, RELCH, ZNF506, PPP1R14A, ATXN7L1, FOXE1, TMEM230, GRPEL1, VRK2, ALG5, LCE2D, MSL2, UGP2, TEFM, TMCC2, PCDHB13, ADCY9, LNPK, CMIP, MAMDC4, WRN, PLEKHO2
Column: cddis2013211x6.pdf-126-LOC647387
Caption: Click here for additional data file

Genes (45): UTP15, RPS13, BET1, MRPL10, TSC22D2, DIP2B, ARHGEF25, KRABD4, CCDC90B, RAB23, IFI27L2, WDSUB1, RRP36, SERP1, DNAJC5, PSMB7, ZBTB21, NUP93, ZKSCAN1, CPXM2, ZCCHC4, PTP4A3, FANCC, ZNF627, RPS3, DNAJC27, RPL10, CEP170, MRPL9, SCRIB, IL13RA1, ANTXR1, CALCOCO2, FGF7, PPP1R35, VTA1, HSPA2, YWHAE, NLK, ZNF557, WNT2, E2F4, TMEM41B, CCDC28A, ZNF419
Column: cddis2013211x6.pdf-127-KIAA0265
Caption: Click here for additional data file

Genes (38): PPP2R2D, TNFRSF1A, ZFAND6, WDR26, UBL5, MIA2, GART, ITGAV, COX6A1, PPP2R5C, LYPD3, ARL3, HMBS, ZXDC, ZNF564, OSBP, PYGO2, NAGS, DCAKD, DYNLL1, TMEM98, UBE3A, TIMM50, SASH1, CTAGE4, HSP90B1, MRPL33, BACE1, USP45, C20orf141, NDFIP1, ZNF211, COX14, MMUT, TM2D2, TRMT10A, PPCS, RPS4X
Column: cddis2013211x6.pdf-128-A_23_P66347
Caption: Click here for additional data file

Genes (46): REXO2, SYNE4, RTCB, IMP3, ACVR2B, ZFYVE1, GLRX5, RTL8C, POLR2L, ZBTB11, NDUFS1, DDX10, CTAGE4, CNOT10, FBXO11, NIPSNAP1, PSMD12, STING1, TRIP12, CEBPG, UGGT2, KDM5C, TIGD5, INTS5, ZER1, APOL6, GLUD2, NFATC4, SP1, RPS29, PRMT5, NAGPA, CHTOP, PUF60, LSM5, CTTN, EHMT2, AP1G1, EFCAB14, KPNB1, TRADD, ABHD6, ZRANB2, RABL6, PDCD2L, MIDN
Column: cddis2013211x6.pdf-129-SELK
Caption: Click here for additional data file

Genes (45): ZDHHC9, RERE, DRAM1, FGF18, RNASEH1, CUL7, PNPLA3, QSOX2, KLHDC4, SLC25A5, TRIM6, PPM1F, AFG3L2, MAP4K4, WDR90, RCCD1, NELFCD, ZNF687, GSC, PAX8, MDM4, SNRNP200, TMEM94, SBF1, PARVB, GBP1, SLIT3, ATP1A4, RAD54L2, FUT4, HNRNPAB, ATP1A1, TUBA1C, PSMD9, PUS1, GMPPB, FLRT2, COL6A1, NT5E, POLE, AAMP, RTCB, RAB4B, PLXNB1, DCAF16
Column: cddis2013211x6.pdf-130-CCDC134
Caption: Click here for additional data file

Genes (49): BCR, VPS52, EIF4A1, ORC6, ARFIP2, POFUT1, DLC1, ATP8B2, TMPO, PGD, ADAM33, GOLM1, AHNAK2, CAPNS2, TIPE3, EMP2, ARHGAP19, NFATC2IP, TRIM21, RAF1, PDE7A, GEMIN5, TAPBPL, PRRC2B, ARHGEF19, FERMT1, SLC25A10, SLC3A2, MEGF8, TCF20, WDR46, DCBLD1, SERPINF1, SPRR3, SNX22, NLRP1, ATP2A2, BMS1, TMEM119, ANKRD54, OR5F1, MRPS11, SMAD3, PHKG2, RRBP1, PRPF8, SOX12, COL5A1, NBPF15
Column: cddis2013211x6.pdf-131-PYGM
Caption: Click here for additional data file

Genes (42): NSFL1C, DIP2A, AHNAK, CCL13, DNAJA3, XAB2, ETV5, BRF1, SGCD, TGFBRAP1, SLCO3A1, SCN8A, CDC42SE1, SLC22A10, PARP1, REC8, EREG, RBM23, SNED1, TMEM44, CRTAP, TSC22D4, TMUB1, DDX31, CD2BP2, CREB5, C14orf93, ATXN7, OR4D2, ABCF2, ASCC2, IMP4, ILK, FAM111A, DHCR24, CTCF, DGCR6, E2F1, ATP1A3, ATP1A4, FGFBP3, LAMB2
Column: cddis2013211x6.pdf-132-A_32_P212802
Caption: Click here for additional data file

Genes (48): AMPH, HSPA5, SLC6A6, DCAF7, ANKRD54, MC1R, DCAF1, PTPRN, ASMTL, EHBP1L1, SPNS1, FOSL2, MT1F, OSM, DHX9, BCL10, BCKDK, LIG3, HACL2, HLA-DPB1, THAP4, IL27, ADPRS, CARS1, TTC4, HGH1, HUWE1, GTF2F1, SF3A1, KIFC3, NCAPD3, ATXN7L3, CES1, SPTAN1, HLA-B, FAM167B, PSME2, PAICS, ALG1, RBM5, ACAD10, UCP3, SERPING1, SOCS3, XBP1, ZNF584, BAG6, POLR3H
Column: cddis2013211x6.pdf-133-PDXP
Caption: Click here for additional data file

Genes (40): ST3GAL3, SH3BGR, TSLP, PMM1, PPP2R5D, ABCC2, ARHGEF2, FBN1, LOXL4, PLCL2, CDK11B, RPL34, TUBA1A, NADSYN1, MFSD12, SLC25A5, FARSA, SNRPD1, NPEPPS, STARD3, PEX10, SRPX2, CCHCR1, AGER, PSMD8, TUBG1, NANS, VWCE, GAPVD1, MLLT1, NABP2, UBTF, DRG1, CASC3, BIRC3, CLU, SMAD3, ARPC1B, ANKRD28, PIK3R2
Column: cddis2013211x6.pdf-134-C17orf58
Caption: Click here for additional data file

Genes (46): ZNF587, MSI2, TWNK, SHKBP1, ANAPC7, HRH1, SMG6, SLC25A25, ATG4D, SHMT2, PRMT2, STAP2, TSC2, COPS7B, SECISBP2, ISOC1, HNRNPM, RUNX1T1, INO80E, SLX4IP, NR1H2, GNL3L, SNX19, SERBP1, SLC35D2, SRM, ZC3H10, POLD3, LARS1, MGAT5B, PIGG, KLHL29, NCOR1, UBA7, SLC26A1, DOK5, CARS2, HRAS, ZIK1, GIPC2, PSAT1, CHEK2, PDE4DIP, ZFP36, MAF, BCL7B
Column: cddis2013211x6.pdf-135-C3AR1
Caption: Click here for additional data file

Paper: PMC3702285 (part 2 of 6)
